Gene lists read by software from the paper's tables and supplementary files (Rummagene). Names were converted to human gene symbols, whatever the organism studied; row order is not kept.

Genes (14): ALG5, ALG8, ALG9, DNAJB11, DZIP1L, GANAB, HNF1B, IFT140, LRP5, PKD1, PKD2, PKHD1, PRKCSH, SEC63
Column: mmc1.pdf-9-Gene

Paper: PMC10928004
